Paper: PMC8316422
Gene lists read by software from the paper's tables and supplementary files (Rummagene). Names were converted to human gene symbols, whatever the organism studied; row order is not kept.

Column: 41467_2021_24808_MOESM11_ESM.xlsx-Differential_Smc1A_peaks-Unnamed_18
Caption: identified 1732 differential peaks between the control and P3 (Supplementary Data 6), of which 10**8**  Dataset 8
Genes (568): AAR2, ABCF3, ABTB2, ACADS, ACKR3, ACOT1, ACSBG2, ACSL4, ACTN4, ADAM17, ADI1, ADK, ADRA2A, AGRN, AK7, AKAP4, ALDH3A2, ALK, ALKBH5, ALOX12, ALOX5AP, AMY1B, AMZ2, ANK2, ANKRD26, ANO4, ANOS1, ANXA10, AOX1, APLN, APLP2, APOBEC1, APOLD1, AQP9, ARC, ARHGAP12, ARHGAP6, ARL15, ARMC6, ART3, ASPN, ATAD1, ATG4D, ATP11A, ATP5PF, ATP6V1C1, B4GALNT3, BANP, BCAP31, BCAS4, BCL2L1, BEND6, BLNK, BMP5, BOC, BPTF, BRCC3, BRINP1, C10orf88, C11orf58, C18orf21, C1GALT1, C5orf46, C6orf136, C6orf89, C8orf88, CALB2, CAMKMT, CASP2, CATSPERD, CAV2, CAVIN4, CBX5, CBY3, CC2D1A, CCDC12, CCDC158, CCDC184, CCDC196, CCND1, CD180, CD200, CD276, CD58, CDC42BPA, CDC7, CDH1, CDH2, CDH4, CDH6, CDK5R1, CEACAM8, CERK, CFAP210, CHODL, CHRM1, CLCA2, CLDN1, CMTM2, CMTM7, COL5A2, CPHXL, CPT1A, CPT1B, CPZ, CRB1, CREB5, CRTC1, CRYL1, CSMD3, CXCL12, CXCR4, CYBB, CYCS, CYLC1, CYP26B1, DAAM1, DAB1, DACT1, DAGLB, DDRGK1, DDX53, DELE1, DEPDC7, DGKB, DGKK, DIP2C, DIXDC1, DLGAP1, DLK1, DMRT3, DNAH10, DNAI2, DNAJA3, DNAJB6, DNAJC1, DNMT3A, DPP10, DRC11, DUSP14, DYRK1B, EBF3, EBPL, EEF1AKMT1, EEF2KMT, EFHD1, EHD2, EID2B, EIF2S3, EMC10, EMC6, ENPP5, ENTPD6, EPPIN, EPS15L1, ESR1, ESYT2, EXOC1L, FAM181B, FAM220A, FAM222B, FAM47A, FAT4, FBN1, FBN2, FBXW10, FCSK, FGF20, FHL2, FKBP9, FLNB, FLOT1, FLYWCH1, FOXJ1, FOXK1, FRAS1, FRMD3, FXR2, GALR1, GAS1, GATD3, GET1, GFRAL, GGTLC2, GLI3, GNA13, GNAI1, GOLGA6D, GPAM, GPI, GPM6A, GPR151, GPR153, GPR156, GPR33, GRIN2A, GSG1L, GSX2, GTF3A, GUCA2A, GUCY2C, GYPA, GYS2, GZMB, HBS1L, HCFC1R1, HEATR3, HECW2, HEMK2, HERC4, HIC1, HIVEP2, HMX2, HNF4G, HNRNPH1, HNRNPL, HOOK2, HOXA5, HRH1, HRH2, HS6ST1, HSD17B10, HSPB1, HTR2A, HTRA3, IER2, IFITM3, IFNAR1, IFT38, IGFBP3, IGLL5, IGSF23, IGSF5, IKBKG, IL20RA, INPP5B, INTS7, IQSEC2, IQUB, IRF2BP2, ISG15, ISYNA1, ITM2C, JADE2, JMJD1C, KALRN, KCNAB1, KCNC1, KCND1, KCNIP4, KCNJ15, KCTD13, KCTD3, KHDRBS1, KIFC2, KLF8, KNL1, LARGE1, LDHA, LDLRAP1, LGR6, LHFPL2, LHX2, LIG3, LMBR1, LNX1, LONRF3, LPAR1, LRFN5, LRMDA, LRRC27, LRRC30, LRRC37A, LSM1, LSM14A, LSM7, MACF1, MALL, MAP3K13, MBL2, MC1R, MCRS1, MCTP1, METTL4, MGAT5, MGLL, MGST1, MIS18A, MIX23, MLLT11, MLST8, MORN4, MPHOSPH10, MPHOSPH6, MRGBP, MRPL45, MRPL54, MRS2, MSL2, MTCL3, MTCP1, MTERF1, MUCL1, MXRA5, MYL10, MYO1G, MYOD1, MYPOP, NAA20, NAALAD2, NAMPT, NBPF1, NBPF9, NCEH1, NCOR2, NDEL1, NDNF, NEK1, NEUROG1, NFATC3, NIPSNAP3B, NKX6-1, NOB1, NOL4L, NPRL3, NRXN2, NTN1, NUAK2, NUDT11, NUDT3, NYAP2, OAZ2, OMP, OR13F1, OR1D5, OR4F5, OR6Q1, OR9K2, OSBPL9, OSCAR, OSTF1, PABIR1, PAGE4, PAGR1, PAPOLG, PARD3B, PCDH19, PCDH20, PCDHB1, PCDHGA12, PDE3A, PDK2, PHF12, PKIA, PLEKHA5, PLEKHA8, PLPP3, PNPLA1, PODXL, POLA2, POLD3, POLR2J, POLR2J2, POLR2J3, POLR3H, POMGNT2, POMT1, POMZP3, PORCN, POTEA, POU2F1, PPP1R16B, PPP1R17, PPP1R2B, PPP2CA, PPP2R3B, PPP6R1, PRDM1, PRDM13, PREB, PREP, PRKCE, PRMT2, PRNP, PRPS2, PRR15, PRRX1, PRSS36, PRUNE2, PSD3, PSG1, PSG11, PSPC1, PTK2, PTPRC, PTPRR, PXDN, RAB11FIP2, RAB17, RAB35, RAB39A, RABAC1, RABIF, RAD21, RADIL, RALYL, RANBP3, RAP1GAP, RAP1GAP2, RAPSN, RARB, RBM15B, RBMX, RCBTB2, RDH12, RDH14, REELD1, RHD, RHOD, RIN3, RNF112, RNF130, RNF183, RNF212, RPL22L1, RPL36, RRP1, RSAD2, RTCB, RTL9, RYK, S100A14, SAFB, SAGE1, SAMD14, SAMHD1, SAYSD1, SC5D, SCMH1, SDHA, SEPTIN9, SETMAR, SFT2D2, SFXN1, SGCD, SH3BGR, SH3GLB1, SHISA5, SIGLEC15, SIM2, SLAIN1, SLC18A2, SLC1A2, SLC1A7, SLC25A37, SLC2A8, SLC36A3, SLC37A1, SLC39A10, SLC5A11, SLC8A1, SMAD7, SMARCA2, SMARCA4, SMIM11, SMIM23, SNRNP70, SNX10, SPACA3, SPACA9, SPATS2L, SPDYE17, SPEN, SPNS1, SPRTN, SRSF10, SSH1, ST8SIA1, STAG2, STEAP1, STEAP4, STK32B, STN1, STS, SUSD6, SYT8, SZRD1, TACR3, TADA1, TBC1D32, TBC1D4, TBC1D9B, TCAF2, TCF7L2, TENM4, TEX13A, TEX29, TGFBR2, THADA, THBS1, THBS2, THOC3, THY1, TIMP3, TLL2, TM7SF2, TMEM117, TMEM132B, TMEM135, TMEM143, TMEM232, TMEM240, TMEM250, TMIE, TMT1B, TOMM20, TPO, TREX2, TRIL, TRIM22, TRIM36, TRIM6, TRIP13, TRPC5OS, TSLIG3A, TSPAN2, TUBB8, TUBD1, TYW5, UBA1, UBE3C, UNC119, UPK3B, URI1, VASN, VCX, VEGFC, VGLL4, VPS26B, VPS53, WDR27, WDR4, WIPF1, WIPI2, XPNPEP1, XRCC5, YEATS4, YWHAQ, ZBBX, ZBTB17, ZBTB7B, ZC3H11B, ZC3H8, ZDHHC17, ZFAND6, ZFPM1, ZFYVE27, ZMAT4, ZNF107, ZNF217, ZNF334, ZNF385D, ZNF566, ZNF583, ZNF644, ZNF706, ZPBP2, ZSCAN5A

Column: 41467_2021_24808_MOESM5_ESM.xlsx-DEG_s-Unnamed_5
Caption: from CdLS individuals. Early passages of primary dermal fibroblast from five NIPBL-mutated CdLS patients (P**2**)  Dataset 2
Genes (1878): A4GALT, AAK1, AARS1, AASDHPPT, ABCC3, ABHD17A, ABHD17C, ABHD5, ABI2, ABL2, ABRAXAS1, ABRAXAS2, ABTB1, ACAD9, ACAT1, ACBD3, ACO1, ACO2, ACTG1, ACTR1A, ACVR1, ACYP2, ADAMTS1, ADAMTS5, ADAMTS6, ADAMTSL4, ADAMTSL5, ADAT2, ADCY6, ADGRG3, ADGRL2, ADGRL4, ADH1C, ADH5, ADISSP, ADO, ADSL, AFAP1, AFF3, AFTPH, AGK, AGMAT, AHNAK, AIFM1, AIMP1, AK2, AK4, AKAP12, AKAP9, AKR1B1, ALDH2, ALDOC, ALG12, ALG13, ALG3, ALKBH1, ALKBH3, ALKBH4, AMBRA1, AMD1, AMMECR1L, AMZ1, ANAPC1, ANGEL2, ANKHD1-EIF4EBP3, ANKRD13A, ANKRD33, ANKRD50, ANKRD66, ANXA6, ANXA7, AOX1, AP1S3, AP2M1, AP3S1, AP4B1, AP4E1, AP5S1, APBB3, APH1A, APIP, APOBEC3G, APOO, APPL1, AQR, ARAF, AREG, ARF1, ARFIP1, ARHGAP10, ARHGAP32, ARHGEF2, ARHGEF7, ARL17B, ARL5B, ARL6IP6, ARMC10, ARMCX6, ARMH3, ARPC2, ARRDC4, ARV1, ASAP3, ASB1, ASB7, ASIC1, ASPHD2, ASPSCR1, ASTN2, ATF3, ATF6B, ATG13, ATG2A, ATP11C, ATP5F1A, ATXN7L3, AUNIP, AUTS2, B2M, B3GLCT, B4GALT3, B9D1, B9D2, BABAM2, BAG1, BAG3, BAG6, BAHD1, BAIAP2, BAIAP2L2, BAZ1A, BBS10, BCAP29, BCAT1, BCKDHB, BCL2L11, BCL7A, BCS1L, BET1L, BID, BIRC3, BLMH, BMAL1, BMP8B, BMPER, BMS1, BNIP3L, BOLA1, BORCS5, BORCS7, BPGM, BPNT1, BRCC3, BRD3, BRD9, BRINP1, BRK1, BRMS1L, BRPF1, BTAF1, BTRC, BZW1, BZW2, C11orf24, C14orf132, C18orf21, C1orf53, C2CD5, C2orf68, C4B, C6orf132, C7orf25, C8orf44-SGK3, C8orf48, C9orf40, CA12, CACNA1C, CACUL1, CACYBP, CALD1, CAMSAP2, CAMTA1, CANX, CAP1, CAP2, CAPN5, CAPN7, CARD14, CASP1, CASP8AP2, CAST, CASTOR1, CAV1, CAV2, CAV3, CBFA2T2, CBFB, CBLL1, CBX1, CBX4, CCDC107, CCDC144A, CCDC149, CCDC171, CCDC174, CCDC25, CCDC59, CCDC6, CCDC80, CCDC85B, CCDC90B, CCNC, CCNT1, CCT6A, CCZ1, CD248, CD2BP2, CD302, CD44, CDC42BPA, CDC50B, CDCA4, CDCP1, CDH11, CDH22, CDHR3, CDK2, CDK8, CDKL3, CDKL5, CDKN2A, CDKN2AIP, CDR2L, CDV3, CEBPG, CEBPZOS, CEMIP2, CENPN, CENPS, CEP250, CEP290, CEP57L1, CERS2, CERS3, CERS5, CERT1, CFAP251, CFAP299, CFAP97, CFB, CFH, CGAS, CH25H, CHAF1A, CHCHD1, CHCHD2, CHCHD4, CHD2, CHD3, CHD8, CHD9, CHEK2, CHKA, CHRD, CHST11, CHST6, CHST8, CHSY1, CIB2, CILK1, CILP2, CIMAP1B, CKAP4, CLASP2, CLCN2, CLDN14, CLDN19, CLEC3B, CLIC4, CLINT1, CLK4, CLN5, CLSTN1, CLU, CMC2, CMC4, CMTR2, CNGA3, CNN2, CNOT10, CNOT11, CNOT3, CNOT4, CNOT7, CNPY3, CNTLN, COA4, COG5, COG6, COMMD5, COMMD8, COP1, COPG1, COPG2, COPS9, CORO2A, COX10, COX16, COX20, COX5B, CPE, CPED1, CPT1A, CPTP, CRCP, CREB1, CREB3, CRLS1, CROCC, CRTC1, CRTC2, CRTC3, CRYL1, CRYZ, CSNK2A1, CSNK2B, CSRNP2, CST5, CST6, CSTF3, CT47A11, CTAGE4, CTNNAL1, CTNNBL1, CTPS2, CTSK, CTTN, CTXN1, CYB5D1, CYBC1, CYP27C1, CYP4V2, CYTH3, D2HGDH, DAD1, DCAF13, DCAF8, DCHS1, DCLK2, DDHD1, DDI2, DDR2, DDX1, DDX11, DDX18, DDX39B, DDX46, DDX51, DDX54, DDX60, DEDD2, DEPDC5, DERL1, DET1, DGAT1, DGKI, DGKQ, DHDDS, DHRS1, DHRS7, DHRSX, DHX57, DHX58, DIAPH1, DIMT1, DISP2, DIXDC1, DKC1, DKK1, DLC1, DLG3, DLG5, DMAC2, DMAP1, DMD, DNAAF11, DNAH14, DNAJA1, DNAJA3, DNAJB1, DNAJB11, DNAJB6, DNAJC10, DNAJC14, DNAJC17, DNAJC25, DNAJC30, DNAL1, DNMBP, DNMT3A, DOK4, DOK7, DOP1A, DPF3, DPT, DPYSL4, DRG1, DSTYK, DTD2, DTNA, DTX2, DTX3L, DUSP1, DXO, DYNC2I2, DYNLRB1, DYNLT1, DYRK1A, DZIP3, E2F2, EAF2, EARS2, ECD, EDRF1, EEA1, EEF1A1, EEF1B2, EFCAB14, EFCAB7, EFNB3, EFR3A, EGFL6, EGR2, EIF2A, EIF2AK2, EIF2B5, EIF3B, EIF3K, EIF4EBP2, EIF5B, ELF1, ELK4, ELL, ELOB, ELOVL4, ELP6, EMC2, EMC4, EMG1, EML3, EMP1, EMX2, EN2, ENC1, ENPP1, ENSA, ENTREP3, EPAS1, EPC2, EPHB2, EPS15, ERC1, ERCC2, ERCC4, ERCC8, ERGIC2, ERI3, ERLIN2, ERP29, ESCO1, ESPNL, ESRRA, ETFBKMT, ETHE1, EVA1A, EVL, EWSR1, EXOC5, EXOSC7, EYA3, F8A1, FAAP20, FADS1, FADS3, FAIM, FAM120A, FAM120AOS, FAM131C, FAM135A, FAM149B1, FAM151B, FAM162A, FAM168B, FAM171A1, FAM181A, FAM185A, FAM193A, FAM193B, FAM216A, FAM228B, FAM3C, FAM76B, FARSB, FAS, FASN, FAT3, FBH1, FBLN1, FBRSL1, FBXL2, FBXL7, FBXO17, FBXO25, FBXO28, FBXO33, FBXO36, FBXW2, FCF1, FCRLA, FDPS, FEM1A, FEM1C, FGD1, FGF1, FGFBP3, FHIP2A, FHL2, FHOD1, FIBCD1, FKBP5, FKBP9, FLRT2, FNBP1, FNBP1L, FOXL2, FRG1, FRMD6, FRMPD4, FSTL3, FTSJ1, FUBP1, FUOM, FXN, FZD7, GADD45A, GALC, GALK1, GALM, GALNT10, GALNT11, GALT, GANAB, GAP43, GAPDH, GARIN5A, GATAD1, GATD3, GBA2, GCAT, GCFC2, GCSH, GDI2, GFM2, GFRA1, GFUS, GGA3, GID4, GIGYF2, GJA1, GLB1L, GLMN, GMEB1, GMEB2, GMFB, GMPPA, GMPPB, GMPR2, GNAI1, GNAQ, GNL3, GOLGA3, GOLGA6L4, GOLGA7, GOLGA8A, GOLM1, GOPC, GOSR1, GOT1, GPALPP1, GPAM, GPATCH1, GPATCH4, GPBP1L1, GPCPD1, GPR135, GPR152, GPR65, GPRASP1, GPX3, GRB2, GRHL1, GRPEL2, GSDMB, GSDME, GSK3B, GSR, GSS, GSTM3, GSTO2, GTF2E1, GUF1, GYG2, H1-3, H2AC14, H2AC17, H3-3A, H3-3B, H3C11, H3C4, H4C12, H4C5, H4C8, HACE1, HAND2, HAPLN2, HAPSTR1, HASPIN, HAUS4, HCCS, HCFC1R1, HCN2, HDAC1, HDAC8, HEATR5A, HEATR6, HECA, HERC2, HERPUD2, HEXIM2, HGH1, HGSNAT, HIBADH, HIC1, HIGD2A, HIP1, HIP1R, HIVEP3, HLA-A, HLA-B, HLA-C, HLA-DRB1, HLCS, HMX3, HNRNPA1L2, HNRNPA2B1, HNRNPC, HNRNPD, HNRNPDL, HNRNPK, HNRNPU, HNRNPUL1, HOXA7, HOXB3, HOXB5, HOXB6, HOXB8, HOXB9, HOXC10, HOXC4, HOXC6, HOXC9, HOXD11, HOXD9, HPCAL1, HPS1, HR, HRAS, HS1BP3, HSF1, HSP90AA1, HSP90AB1, HSP90B1, HSPA1A, HSPA9, HSPG2, HTR2A, HYCC1, IARS1, IARS2, IDH2, IER3, IFI16, IFNAR2, IFT172, IFT25, IFT74, IGFBP5, IGFLR1, IGSF9, IHO1, IKZF2, IL1RAP, IL6, IL6ST, ILDR1, ILKAP, IMMP2L, IMPDH2, INF2, ING3, INKA1, INPPL1, INSIG1, INSYN1, INTS7, INTS8, IPO4, IQCB1, IRAK3, IREB2, IRF9, IRS2, IRX2, IRX5, ISCU, ITFG1, ITGA2, ITGB3, ITGBL1, ITM2B, ITPR3, ITPRID1, IVNS1ABP, JADE1, JAGN1, JAK3, JCAD, JHY, JMJD6, JMJD7-PLA2G4B, JMY, JPH3, JRKL, JTB, JUP, KANK1, KANSL3, KANTR, KARS1, KAT14, KATNA1, KAZALD1, KCMF1, KCNC3, KCNC4, KCND3, KCNJ14, KCNMA1, KCNMB4, KCTD4, KDM2B, KDM4C, KDM6A, KHDC1, KHDRBS3, KIAA0753, KIAA1217, KIF14, KIF16B, KIF1B, KIF23, KIF26B, KIF2A, KIF5B, KLC1, KLC2, KLF10, KLF2, KLHDC4, KLHL29, KLHL7, KMT2C, KMT5A, KMT5C, KRABD4, KRCC1, KREMEN1, KRR1, KRT7, KRT8, KRT80, KTN1, LAMA5, LAMB1, LAMB3, LAMP2, LAMTOR5, LAP3, LARP1, LARP6, LCE1A, LDLR, LHPP, LIF, LIN7A, LIN7B, LMBRD1, LMCD1, LMNTD2, LOC102724594, LOX, LOXL2, LOXL4, LPAR6, LPCAT1, LPCAT3, LPXN, LRCOL1, LRP5, LRP8, LRRC14, LRRC17, LRRC24, LRRC37A2, LRRC8A, LRRFIP1, LRRK1, LRRN3, LRTOMT, LSM3, LSM6, LUC7L, LXN, LY9, LYPD6, LYPLAL1, LYRM1, LYSMD1, LYSMD4, MAB21L1, MACIR, MACROD1, MAD2L2, MAFF, MAFG, MAGED2, MAGOHB, MAIP1, MAMDC4, MAP1B, MAP1S, MAP2K2, MAP3K13, MAP3K4, MAP3K7CL, MAPK12, MAPK13, MAPK8IP3, MARCHF3, MARCHF6, MARK2, MAST3, MAT2B, MATN2, MAVS, MB21D2, MBNL2, MBTPS1, MC1R, MCAM, MCCC2, MCFD2, MCM10, MCM4, MCPH1, MDH1, MED15, MED19, MED23, MED30, MED4, MED6, MEF2C, MEGF11, MEGF6, MEIS2, MEMO1, MEST, METTL14, METTL18, METTL22, METTL8, MEX3D, MFAP4, MGA, MGLL, MIA2, MIA3, MICAL2, MICAL3, MICB, MICU2, MID1, MID2, MIER1, MIER3, MIPEP, MITF, MKRN1, MLF1, MLF2, MLH1, MMP17, MOB2, MOCS2, MPC1, MPDZ, MPG, MPI, MPPE1, MPRIP, MR1, MRAP2, MRAS, MRPL12, MRPL19, MRPL2, MRPL22, MRPL23, MRPL3, MRPL30, MRPL35, MRPL45, MRPL57, MRPS10, MRPS15, MRPS16, MRPS27, MRPS30, MRPS34, MRS2, MRTFB, MSANTD3, MSH2, MSH6, MSI2, MSRA, MT-ND2, MT-ND4, MT1F, MTERF3, MTIF3, MTMR4, MTURN, MUC3A, MVD, MXD3, MXI1, MYBBP1A, MYMK, MYO10, MYO1C, MYO1D, MYO9B, MZT1, NAA16, NAAA, NAB1, NACA, NACC1, NACC2, NAIP, NAMPT, NANOS3, NAP1L1, NAP1L3, NAP1L5, NARS2, NASP, NAV1, NBDY, NBN, NBPF3, NCAM1, NCBP3, NCK2, NCOA3, NCOA4, NCOA7, NDEL1, NDFIP2, NDN, NDOR1, NDUFA11, NDUFA12, NDUFAF2, NDUFAF4, NDUFAF6, NDUFAF8, NDUFB6, NDUFC2, NDUFS8, NDUFV1, NECAP1, NEFH, NEK6, NELFB, NETO2, NEUROG3, NFIL3, NFIX, NFKBIB, NFKBIZ, NFXL1, NGRN, NHLRC3, NIFK, NIN, NINJ1, NKIRAS2, NLRP1, NME3, NME4, NME7, NOL10, NOL9, NOLC1, NOMO1, NPC1, NPEPL1, NPEPPS, NPHP4, NPIPB11, NPR3, NPRL2, NR2F2, NRBF2, NRCAM, NRDC, NREP, NRIP1, NRP1, NRP2, NSA2, NSD2, NSMCE1, NT5C3A, NTN4, NTPCR, NUBP1, NUDT21, NUDT3, NUP62, NUS1, NXNL2, OARD1, OAZ2, OCIAD2, OGFOD1, OGFR, OGG1, OPA1, OPA3, OR5V1, ORC5, ORC6, OSBPL10, OSBPL8, OSMR, OTUB1, OTUD4, OTUD7B, OXNAD1, OXR1, P3H1, P3H3, P4HB, P4HTM, PAAF1, PABIR1, PABPC1L, PACS2, PACSIN2, PAFAH1B2, PAICS, PAIP1, PAK1IP1, PAMR1, PAN2, PARL, PARN, PARP10, PARP4, PARS2, PAXBP1, PBX4, PCBP4, PCCA, PCDHB10, PCDHB14, PCDHB8, PCDHB9, PCGF5, PCID2, PCNA, PCNT, PCNX2, PCSK1N, PCSK5, PCSK7, PDCD2, PDCD2L, PDCD4, PDE4B, PDE6D, PDE9A, PDLIM7, PDPK1, PDXDC1, PDXK, PDZD11, PER3, PES1, PET117, PEX11B, PEX12, PEX3, PEX6, PEX7, PFDN2, PFDN6, PFKM, PGBD3, PGD, PGGHG, PHAF1, PHB1, PHF12, PHKB, PHRF1, PHTF2, PHYH, PICALM, PID1, PIERCE1, PIGF, PIGU, PIK3CD, PIK3R2, PINLYP, PIR, PITPNM3, PITRM1, PITX1, PITX3, PJA1, PLA2G12A, PLA2G4C, PLCD1, PLCE1, PLCG1, PLEK2, PLEKHG4, PLEKHH2, PLEKHH3, PLEKHM1, PLEKHO1, PLGRKT, PLPBP, PLPP7, PLTP, PMEPA1, PMP22, PMS1, PMS2, PNISR, PNMA2, PNO1, PNP, PNPT1, PNRC1, PNRC2, POC5, PODNL1, POGZ, POLE3, POLE4, POLG2, POLL, POLM, POLR1D, POLR2G, POLR2J, POLR2K, POLR3D, POLR3H, POLR3K, POMP, PON2, POP7, PPAT, PPFIA1, PPIA, PPIAL4A, PPIL1, PPIL2, PPIL3, PPIP5K2, PPME1, PPP1R12B, PPP1R13B, PPP1R15A, PPP1R15B, PPP1R3C, PPP2CA, PPP2R5E, PPP3CB, PPP3R1, PPP4R3B, PQBP1, PRAG1, PRDX1, PRELID3B, PRELP, PREP, PREPL, PREX1, PRKAA1, PRKAB1, PRKAG3, PRKAR1B, PRKAR2B, PRKCH, PRKRIP1, PRMT5, PRMT7, PROSER2, PRPS2, PRR13, PRR15, PRR16, PRR4, PRRC1, PRRC2C, PRSS3, PRUNE2, PSEN1, PSMA1, PSMA2, PSMA5, PSMC2, PSMC6, PSMD12, PSMD3, PSMD5, PSME3IP1, PSMG3, PSPC1, PTBP2, PTCD3, PTEN, PTGES3, PTGS1, PTK2B, PTMA, PTPMT1, PTPN11, PTPRF, PTPRK, PTRH1, PTTG1, PWP2, PXN, PXYLP1, PYCR1, PYGO1, QRICH1, QSOX1, QTRT2, R3HDM4, RAB1A, RAB1B, RAB21, RAB2B, RAB3B, RAB40B, RAB4A, RAB5IF, RABEP2, RABGAP1L, RAD23B, RAD52, RAP1A, RAP1B, RARG, RARS2, RASAL2, RASD2, RB1, RBBP4, RBBP9, RBCK1, RBM12, RBM33, RBM39, RBM43, RBM7, RBPMS, RC3H1, RCBTB2, RDH10, RECK, RELL2, RERE, REX1BD, RFLNA, RFX2, RFXAP, RGPD5, RGS16, RHBDF2, RHOQ, RIC1, RIF1, RILPL1, RLF, RNASEH1, RNF111, RNF130, RNF135, RNF167, RNF2, RNF20, RNF212, RNF216, RNF220, RNF41, RPA2, RPAP3, RPIA, RPL10L, RPL13, RPL18, RPL18A, RPL21, RPL23, RPL23A, RPL27, RPL31, RPL5, RPL6, RPLP0, RPLP1, RPP38, RPP40, RPRD2, RPS10, RPS2, RPS25, RPS26, RPS28, RPS3A, RPS6KA2, RPS8, RRAS2, RRN3, RRP15, RRP7A, RSAD1, RSF1, RTN4IP1, RUFY2, RUNX1, RWDD2A, RWDD4, S100A4, S100PBP, SACK1G, SAMD1, SART3, SASH1, SBDS, SBNO1, SBNO2, SCAMP1, SCAMP4, SCLY, SCN9A, SCPEP1, SCYL3, SDAD1, SDHAF3, SDHC, SEC22C, SEC23IP, SEC24A, SEC24B, SEC24D, SEC61A1, SECISBP2, SEH1L, SELENOH, SELENOS, SELENOW, SEMA3C, SENP3, SERGEF, SERTAD3, SET, SETD3, SETD4, SETD5, SETDB1, SF1, SF3B2, SF3B5, SFMBT1, SFTPA2, SFXN5, SGK3, SH2B2, SHARPIN, SHC1, SHC3, SIAH2, SIPA1, SIPA1L1, SIVA1, SIX1, SIX4, SIX5, SKA2, SLAMF9, SLC12A9, SLC15A4, SLC1A4, SLC20A1, SLC22A23, SLC22A5, SLC24A1, SLC25A1, SLC25A10, SLC25A11, SLC25A43, SLC25A46, SLC25A6, SLC2A4RG, SLC2A8, SLC35A1, SLC38A10, SLC38A4, SLC38A5, SLC39A3, SLC39A4, SLC3A2, SLC41A1, SLC41A3, SLC44A2, SLC45A4, SLC49A4, SLC67A2, SLC75A1, SLC7A8, SLC8A1, SLC9A7, SLFN5, SLIRP, SLK, SLTM, SLX9, SMAD9, SMAGP, SMARCA1, SMARCC1, SMARCE1, SMC3, SMG1, SMIM15, SMIM35, SMPD1, SMPDL3A, SMUG1, SNRK, SNRNP40, SNTB1, SNX18, SNX24, SNX25, SNX30, SOCS6, SORBS2, SORCS2, SOS2, SOX11, SPART, SPATS2L, SPDL1, SPECC1, SPEG, SPG11, SPG21, SPIN3, SPON2, SPPL3, SPRR1A, SPRY1, SPSB3, SREBF1, SRFBP1, SRM, SRP14, SRP19, SRP9, SRPK2, SRR, SRRT, SRSF10, SS18L1, SSB, SSPN, SSR1, SSU72, ST13, ST3GAL5, ST7L, STARD7, STAT1, STAT2, STAT3, STAT6, STEAP1B, STRADA, STRADB, STX1A, STX6, STXBP5, STYK1, STYX, SUB1, SUCLA2, SUDS3, SUMF2, SUMO2, SUMO3, SUPT5H, SYNCRIP, SYNJ2, SYVN1, TAB1, TAB2, TACO1, TACR2, TADA3, TALDO1, TAMM41, TANGO6, TAOK3, TAPT1, TARBP1, TATDN2, TATDN3, TAX1BP1, TBCCD1, TBCD, TBCEL, TBL3, TBX19, TBXA2R, TCAF1, TCEA1, TCEAL6, TCEAL8, TCEANC, TDRD7, TECPR1, TENT5B, TEX261, TEX264, TFIP11, TGFB1, TGOLN2, TGS1, THAP1, THAP12, THAP4, THAP6, THAP8, THEM4, THG1L, THOC3, THOC7, THSD4, THYN1, TIGAR, TIGD2, TIMM10, TIMM23, TIMM50, TIPE1, TIPRL, TLCD1, TLNRD1, TLR4, TM4SF1, TM9SF3, TMA16, TMED3, TMED9, TMEM106B, TMEM126B, TMEM127, TMEM128, TMEM129, TMEM131L, TMEM164, TMEM167B, TMEM201, TMEM216, TMEM230, TMEM242, TMEM245, TMEM260, TMEM268, TMEM63B, TMEM65, TMEM79, TMEM87B, TMEM9, TMSB4X, TMX2, TNC, TNFAIP8, TNFRSF12A, TNFRSF6B, TNFSF12, TNFSF4, TOE1, TOP1MT, TOPORS, TOX4, TP53BP2, TP53I11, TPBG, TPCN1, TPCN2, TPM3, TPP2, TPRG1L, TPT1, TPTE2, TRAPPC1, TRAPPC11, TRAPPC2L, TRAPPC5, TRIAP1, TRIM27, TRIM44, TRIM45, TRIO, TRIP11, TRIP4, TRMT11, TRNT1, TRO, TRPC4AP, TSC1, TSHZ3, TSLIG3A, TSNAX, TSPAN10, TSPAN3, TSPO2, TTC13, TTC28, TTC3, TTC31, TTC39B, TTC39C, TTC7A, TTI1, TTLL1, TTPAL, TTYH1, TUBA4A, TUBB3, TUBGCP5, TUFT1, TUG1, TUSC3, TUT4, TWF2, TWIST1, TXNDC12, TYMP, TYRO3, TYW1, TYW5, U2AF1, U2AF1L4, UACA, UBAC1, UBE2A, UBE2E2, UBE2J2, UBE2L6, UBE2M, UBE2NL, UBE2Z, UBE3A, UBE3C, UBE4A, UBIAD1, UBP1, UBQLN2, UBR2, UFL1, UFSP1, UGCG, UGGT2, UHRF1, ULK1, UNC119, UPRT, UQCC5, UQCR11, UQCRB, URGCP, UROS, USP40, USP45, USP48, USP8, UTP11, UTP15, UTP18, UXT, VASH1, VASP, VAT1, VAX2, VBP1, VCPIP1, VEPH1, VEZF1, VGLL3, VIT, VMA21, VPS28, VPS37B, VPS72, VSTM4, VTI1A, WASHC4, WASHC5, WASL, WDR11, WDR12, WDR36, WDR43, WDR44, WDR62, WDR74, WDR75, WDR82, WDSUB1, WHAMM, WIPF2, WNT5A, WSCD2, WTAP, WWC2, XIAP, XPA, XPO5, XPO6, XRCC4, XRN2, YARS1, YDJC, YIPF4, YME1L1, YTHDC2, YTHDF3, YWHAB, YWHAZ, ZBTB14, ZBTB25, ZBTB34, ZBTB40, ZC3HAV1L, ZCCHC3, ZCCHC7, ZDBF2, ZDHHC17, ZEB1, ZFAND1, ZFAND3, ZFP3, ZFP36L2, ZFP69B, ZFP82, ZFR, ZFTA, ZFYVE16, ZGLP1, ZHX3, ZKSCAN7, ZMAT2, ZMYM4, ZNF112, ZNF141, ZNF146, ZNF18, ZNF19, ZNF207, ZNF213, ZNF226, ZNF23, ZNF234, ZNF239, ZNF24, ZNF25, ZNF253, ZNF256, ZNF263, ZNF277, ZNF280C, ZNF283, ZNF284, ZNF285, ZNF30, ZNF317, ZNF322, ZNF326, ZNF329, ZNF337, ZNF385C, ZNF425, ZNF426, ZNF444, ZNF446, ZNF480, ZNF490, ZNF497, ZNF521, ZNF529, ZNF550, ZNF555, ZNF569, ZNF572, ZNF581, ZNF587, ZNF614, ZNF616, ZNF619, ZNF646, ZNF658, ZNF672, ZNF675, ZNF691, ZNF7, ZNF714, ZNF717, ZNF729, ZNF732, ZNF761, ZNF765, ZNF773, ZNF793, ZNF816, ZNF837, ZNHIT3, ZNHIT6, ZNRF3, ZSWIM1, ZSWIM8, ZYX, ZZZ3

Column: 41467_2021_24808_MOESM7_ESM.xls-DMP_at_Promoters-UCSC_RefGene_Name
Caption: we found 123 differential methylation positions (DMPs) between controls and CdLS-derived cells (Supplementary Data **4**)  Dataset 4
Genes (6): HOXC4, HOXD10, LZTFL1, SP9, UCN, ZNF549

Column: 41467_2021_24808_MOESM9_ESM.xlsx-Differential_Smc1A_peaks-Unnamed_19
Caption: the MaNorm software identified 1732 differential peaks between the control and P3 (Supplementary Data **6**)  Dataset 6
Genes (1294): AAMDC, AASDH, ABCB9, ABCC1, ABCC3, ABCC4, ABCD3, ABHD10, ABHD13, ABHD5, ABI1, ABTB1, ABTB2, ABTB3, ACOT11, ACOT7, ACTN4, ACTR3B, ACTR3C, ACYP2, ADAM12, ADAM28, ADAMTS3, ADAMTSL5, ADARB1, ADCK2, ADCY8, ADRA2A, ADRA2C, ADRM1, AGFG1, AGTRAP, AHDC1, AKAP7, AKR1C2, AKR1E2, AKT3, ALDH18A1, ALDH1A2, ALDOA, ALK, ALOX5AP, ALPI, ALPL, ALPP, AMD1, AMZ2, ANAPC15, ANKRD11, ANKRD18B, ANKRD26, ANKRD29, ANKRD31, ANKRD33, ANKRD42, ANKRD54, ANKS1B, ANO10, ANO2, ANO4, ANTXR2, AOC2, AP2A2, AP3M2, APAF1, APBB2, APBB3, APC, APCDD1, APEH, APLN, APLP2, APOBEC4, APOLD1, AQP7, ARF1, ARF4, ARHGAP29, ARHGAP4, ARHGEF16, ARHGEF37, ARID3A, ARID4B, ARIH2, ARL14EPL, ARL6IP4, ARMC2, ARMC5, ARMC6, ARPC1A, ARSI, ARSK, ASAH1, ASIC2, ASPHD2, ATAD2, ATF6, ATF7IP, ATG16L2, ATG4A, ATG9B, ATP1A2, ATP1B3, ATP6V0D1, ATP6V1D, ATP8A2, ATPSCKMT, ATXN10, ATXN7L2, B3GALT6, B3GNT5, B4GALT5, BACE2, BACH2, BAHCC1, BANP, BBX, BCAR1, BCKDHB, BCL6, BDNF, BEND5, BEND7, BEST2, BET1, BFSP1, BICC1, BLOC1S5, BLVRB, BMAL1, BMF, BMP8A, BMPR1B, BOC, BPGM, BRD2, BRINP1, BSN, BTBD18, BTBD3, BTLA, C10orf67, C10orf88, C10orf90, C15orf40, C17orf67, C1QL4, C1QTNF1, C1QTNF12, C1QTNF3, C1QTNF7, C1QTNF8, C1orf115, C1orf141, C4orf36, C6orf132, C8G, C8orf88, C9orf85, CAB39, CADPS, CALD1, CALML4, CAMK1G, CAMK2G, CAMK2N1, CAMKMT, CAMTA1, CAPN13, CAPN14, CAPN2, CAPZA2, CARTPT, CAV1, CAVIN3, CBLN2, CBX5, CCDC127, CCDC136, CCDC146, CCDC170, CCDC59, CCDC83, CCDC93, CCN1, CCND1, CCNF, CCR7, CCSER2, CCT5, CD200, CD34, CD44, CDC14C, CDC34, CDC42EP4, CDH1, CDH13, CDH23, CDH6, CDK14, CDK15, CDK5R1, CDK5RAP1, CDK5RAP3, CDKN2B, CDT1, CDV3, CEBPA, CEBPB, CELF2, CERCAM, CERS6, CETP, CGNL1, CHAC1, CHAMP1, CHCHD6, CHCHD7, CHD7, CHODL, CHRAC1, CHRDL2, CHRNE, CHST3, CHSY1, CIAO3, CIMAP3, CITED2, CLDN11, CLEC12B, CLGN, CLIP4, CLTB, CNBP, CNGB3, CNNM3, CNOT6L, CNST, CNTN6, CNTNAP5, COA7, COG3, COG6, COL16A1, COL22A1, COL26A1, COL5A1, COL6A2, COLEC12, COMMD5, COQ2, COX4I2, CPA2, CPLX2, CPNE4, CPSF6, CPXM2, CPZ, CRACR2A, CRELD2, CRIP2, CRTC1, CRYBA1, CSH1, CSMD2, CSN1S1, CSPG4, CSRP2, CST7, CTAGE15, CTBP2, CTF1, CTNNBIP1, CUX1, CYB561, CYFIP2, DACT1, DACT2, DAD1, DAGLA, DAGLB, DAP, DAPK2, DCP2, DCT, DDAH1, DDX17, DDX23, DDX53, DEFB103A, DEFB109B, DENND6B, DEPDC1B, DGKI, DHRS7B, DICER1, DIO2, DIO3, DIRAS3, DIS3L, DISP1, DLC1, DLX2, DMRT2, DNAH7, DNAJC3, DNAJC6, DOP1B, DPP6, DPP7, DRAP1, DSP, DST, DUSP1, DUSP5, DUSP7, DVL1, DYNLL2, DYRK1A, DYRK2, DYRK3, ECE1, ECPAS, EDNRA, EEF1A1, EEIG1, EGFR, EGR1, EHBP1, EHF, EIF3C, EIF4G3, ELAVL1, ELOVL2, ELOVL6, ELP5, EMB, EML1, EML5, EMX2, ENOPH1, ENOX2, EPC2, EPHB6, EPS8, ERCC4, ESRRG, ESYT2, ETNPPL, ETS1, EVA1A, EVC, EXOC3, EXOC8, EXT1, EYA2, F2RL2, F3, FAF1, FAM107A, FAM124A, FAM170B, FAM185A, FAM20A, FAM86B2, FAM90A10, FAM90A7, FANCL, FAT3, FBXL14, FBXL5, FBXL7, FBXW10, FCGR3B, FCGRT, FCHO2, FDXR, FER1L6, FERMT2, FGD2, FGF12, FGF18, FGF5, FGFR1, FGFR2, FHL2, FHOD3, FIBCD1, FIGN, FIGNL2, FIP1L1, FJX1, FKBP9, FLNA, FLNB, FLRT2, FMOD, FNDC1, FNDC5, FNIP2, FOXC1, FOXD1, FOXF1, FOXF2, FOXK1, FOXO3, FOXP1, FOXQ1, FRAS1, FRMD3, FRMPD1, FRYL, FTO, FUT8, FXR2, FYN, GABARAP, GABBR2, GABPB2, GADD45A, GADD45B, GADD45G, GALK2, GALNT10, GALNT17, GARRE1, GBA3, GFRA2, GGPS1, GGTLC2, GINM1, GJA1, GLRX2, GLS, GLTPD2, GNAQ, GNPTAB, GNS, GOLGA4, GOLGA8T, GOLM1, GP9, GPAA1, GPBP1L1, GPC1, GPN1, GPR135, GPR137, GPR18, GPSM2, GRAMD1B, GRAPL, GREB1L, GRHL2, GRID2, GRIK5, GRK5, GRSF1, GSN, GTF2IRD2, GTF3A, GYG2, HAPSTR1, HAT1, HAUS8, HBS1L, HDAC9, HDDC2, HEBP2, HELZ, HHAT, HINT1, HIPK2, HIPK3, HIVEP1, HIVEP3, HMGA1, HMGB1, HMGCLL1, HNRNPA2B1, HOMER2, HOOK2, HOXA5, HOXC5, HOXC6, HOXC8, HOXD12, HOXD8, HP1BP3, HRH1, HS3ST3A1, HS3ST3B1, HSPA4L, HTR7, HTRA1, HTRA3, HYAL2, ID1, ID2, ID3, IDH3A, IFFO2, IGF2BP1, IGF2R, IGFBP3, IGSF21, IGSF23, IGSF5, IGSF9B, IKBKE, IL12RB1, IL15, IL1R1, IL7, IMP3, IMPA2, INHBA, INHBB, INMT, INPP4A, INPP5K, INPPL1, INSIG1, INSL5, INTU, IQCE, IQUB, IRAK1BP1, IRF2BP2, IRS2, IRX5, IRX6, ISY1, ISYNA1, ITGB1, ITGB1BP1, ITGB3, ITGBL1, ITIH5, ITPK1, ITPKB, ITSN1, ITSN2, JMJD1C, JPH3, JPT1, JUNB, KANK1, KANK4, KAZN, KCMF1, KCND1, KCNE4, KCNG1, KCNIP4, KCNK9, KCNQ3, KCTD1, KCTD3, KDM8, KIAA1549, KIAA1671, KIAA2013, KLC2, KLF13, KLF2, KLF5, KLHL42, KLHL8, KLLN, KMT5B, KNOP1, KSR2, LAG3, LARGE1, LARP1, LBH, LCE5A, LCN15, LDLRAD4, LDOC1, LEF1, LFNG, LGR6, LIAS, LIMCH1, LIMS1, LIN7B, LIPC, LIPK, LMAN1, LMX1B, LRATD1, LRCH4, LRRC20, LRRC8C, LRRFIP1, LSM1, LSM4, LY6K, LYN, LYPD6, LYPLA1, LZTS2, MACF1, MAGEA1, MAK, MAMLD1, MANBAL, MAP10, MAP1B, MAP3K1, MAP3K14, MAP3K6, MAP4K4, MAPK14, MAPK1IP1L, MARCHF1, MARCHF6, MARCKS, MCM4, MCTP1, MDGA1, MDM2, MED10, MED15, MEIS2, METRNL, METTL21C, METTL2A, METTL9, MFAP2, MFAP3L, MFHAS1, MGAT5, MGAT5B, MGMT, MIA2, MICALL1, MIMS2, MINAR1, MITF, MLLT10, MLST8, MMP10, MMP14, MMP23B, MMP9, MPHOSPH6, MRGPRX2, MRM1, MRO, MRPL44, MRPL45, MRPL54, MRPS10, MRPS30, MRS2, MRTFA, MRTFB, MSH4, MSL2, MSMO1, MTCH1, MTERF1, MTFP1, MTFR1L, MTHFD2L, MTREX, MYBL1, MYBPH, MYCBP, MYEOV, MYH9, MYO10, MYO16, MYO1D, N4BP2L2, NAA16, NADK2, NAIF1, NAP1L5, NATD1, NBEA, NBPF15, NCK2, NCOA1, NCOA7, NDRG1, NDUFA12, NEB, NEDD4, NEK7, NELFB, NELL2, NEO1, NET1, NEUROG2, NFATC1, NFATC3, NFKB1, NFX1, NHERF2, NHS, NIBAN2, NID2, NIPAL1, NKD1, NLGN1, NOC3L, NOG, NOTUM, NOX5, NPAS3, NPEPL1, NPIPA7, NPL, NPR3, NR1D2, NR1I2, NR2C1, NR2F1, NR5A2, NRF1, NRG1, NRN1, NRP2, NRSN1, NRXN3, NSMCE3, NT5E, NTAQ1, NTF3, NTM, NTNG1, NTRK1, NUAK1, NUAK2, NUDCD2, NUDT3, NUDT4, NUP35, NUP42, NUP62, NUP85, NXNL2, OPALIN, OR4F21, OR6Q1, OR8B4, OS9, OSBPL6, OSGIN2, OTOA, OTUD1, P2RY14, PABIR1, PADI3, PAFAH1B1, PAK3, PALD1, PALM2AKAP2, PAM, PAPPA, PAQR9, PARP16, PARP8, PATE1, PAX2, PAX9, PBX3, PCED1B, PCSK7, PCSK9, PDCD11, PDCL3, PDE4B, PDE4D, PDE8B, PDLIM2, PDP2, PDPK1, PDRG1, PERM1, PEX2, PFKFB3, PFKM, PGAM4, PGM2, PHAX, PHC2, PHF3, PHLPP1, PHOX2B, PI4K2B, PIGV, PIK3C2A, PIM3, PITPNA, PITX2, PKD2L2, PKIG, PKN3, PLCB4, PLD1, PLEC, PLEKHG6, PLEKHH3, PLEKHM3, PLGLB2, PLK3, PLS1, PNMA3, PNPLA1, PNPLA7, POGLUT2, POLA1, POLA2, POLR2A, POLR3H, POM121, POMZP3, POTEA, PPCS, PPIA, PPIC, PPIL4, PPM1D, PPP1R11, PPP6R1, PPTC7, PRAMEF20, PRAMEF27, PRAMEF9, PRCC, PRDM1, PRDM10, PRDM16, PRDM8, PRDX4, PRKCE, PRMT1, PRMT2, PRMT6, PRMT7, PRNP, PRODH2, PROK2, PROSER2, PRPF8, PRR22, PRR7, PRRG4, PRRX1, PRTFDC1, PSAT1, PSD, PSD2, PSD3, PSD4, PSG9, PSMA5, PSMD13, PTBP3, PTCH1, PTGER3, PTGER4, PTGIR, PTGS1, PTK2, PTK7, PTMA, PTPN2, PTPN9, PTPRE, PTPRJ, PTPRK, PTPRM, PTPRS, PUDP, PVR, PVRIG, PXDN, PYGB, QDPR, QPCT, QPRT, RAB11FIP5, RAB17, RAB18, RAB2A, RAB40AL, RAB7A, RABIF, RAD23B, RAG2, RAI14, RALGPS2, RANBP9, RAP2B, RAPGEF4, RAPGEF6, RAPH1, RAPSN, RARS1, RASAL2, RASGEF1C, RASSF8, RASSF9, RAVER2, RAX, RBFOX2, RBM17, RBMS1, RBPMS, RCAN1, RCC2, RCL1, RCOR1, RD3, RDH10, RECK, REEP2, RENBP, REPS1, RERGL, RETREG3, RGPD1, RGS17, RGS4, RHBDL3, RHD, RHO, RHOB, RIIAD1, RIMKLB, RIPK1, RLBP1, RNF180, RNF182, RNF187, RNF212, RNF217, ROBO1, ROBO3, ROCK1, ROPN1, RPL36AL, RPL38, RPRD2, RPS6KA4, RPUSD1, RPUSD4, RRAGC, RRBP1, RUMY1, RUNX2, RXRA, S100A8, SALL3, SAMD4B, SAMD5, SASH1, SATB1, SCAF11, SCARF2, SCCPDH, SCGB1D4, SCLY, SCN11A, SCOC, SCUBE2, SDC1, SDF4, SEC22B, SEC24D, SEC31B, SEMA6D, SEPTIN10, SEPTIN4, SERHL2, SERPINA11, SERPINA4, SERPINE1, SESN1, SETD1B, SETD2, SF3A2, SFTPA2, SFXN1, SFXN3, SGCD, SGCE, SGPL1, SH3BP1, SH3BP4, SH3TC1, SH3YL1, SHANK2, SHCBP1, SHISAL1, SHLD2, SIAH2, SIGLEC15, SIM2, SIN3B, SIPA1L1, SIRPA, SKA1, SLAMF8, SLC10A7, SLC13A1, SLC15A5, SLC19A1, SLC1A2, SLC20A1, SLC20A2, SLC24A5, SLC25A1, SLC25A25, SLC25A48, SLC29A3, SLC37A1, SLC38A2, SLC38A9, SLC39A10, SLC41A2, SLC4A4, SLC52A3, SLC5A10, SLC5A12, SLC5A7, SLC6A12, SLC6A15, SLIT2, SLIT3, SLK, SLMAP, SLX4, SMAD1, SMAD6, SMAD7, SMARCA4, SMC3, SMCHD1, SMIM18, SMKR1, SMPD3, SMPDL3A, SNN, SNRNP70, SNRPB2, SNX11, SNX19, SNX2, SNX29, SNX32, SNX9, SOCS2, SOCS3, SOD2, SORCS2, SORD, SORL1, SORT1, SOWAHC, SP9, SPACA7, SPAG1, SPAG6, SPATA20, SPATA33, SPDYA, SPEN, SPG7, SPHKAP, SPINK1, SPINK4, SPOCK1, SPRED2, SPTBN4, SQSTM1, SRCIN1, SREBF1, SRSF1, SRSF4, SS18L1, SSH1, SSR3, SSUH2, ST8SIA1, ST8SIA2, STEAP1B, STH, STK32B, STK35, STRBP, STT3B, STX2, STX3, STXBP2, STXBP5, SUPT20H, SWAP70, SYNE3, SYTL3, TAB2, TACC2, TADA2B, TAF10, TAFA3, TAS2R16, TAS2R38, TAX1BP1, TAX1BP3, TBC1D16, TBC1D2, TBC1D32, TBC1D9, TBX18, TCAIM, TCEA2, TCF12, TCF7L2, TENM2, TENT4A, TESK2, TET1, TEX29, TFAP2B, TFEB, TGFB1, TGFBI, TGFBR2, TGIF1, THAP8, THBS1, THOC1, THRA, THRAP3, TIMP3, TJP2, TLCD4-RWDD3, TLCD5, TLK2, TLR3, TMC1, TMEM101, TMEM117, TMEM130, TMEM131, TMEM14A, TMEM158, TMEM165, TMEM17, TMEM191B, TMEM191C, TMEM200B, TMEM236, TMEM242, TMEM273, TMEM51, TMPRSS12, TNFAIP2, TNFRSF10D, TNFRSF6B, TNKS2, TNRC6B, TNS4, TNXB, TOMM40L, TPBGL, TPM1, TPSAB1, TRAF3, TRAF6, TRAK2, TREML2, TREX1, TRIM16, TRIM2, TRIM42, TRIM44, TRIM8, TRIO, TRPM4, TSC22D2, TSEN15, TSHZ2, TSLIG3A, TSPAN9, TTC3, TTI1, TUBD1, TUT4, TXNDC16, TYK2, UAP1, UBE2G1, UBE2J1, UBE2V1, UBE3A, UBIAD1, UBR5, UBTF, UCK2, UGP2, UNC119, UPF1, UPK3A, USF2, USHBP1, USP10, USP13, USP25, USP29, USP3, USP35, USP42, UTP14A, VANGL2, VAV3, VCPKMT, VEGFC, VHL, VILL, VKORC1, VPS37D, VPS45, VPS53, VRK1, VSX1, WASF3, WDR43, WDR74, WDTC1, WFDC8, WHAMM, WHRN, WNT3, WNT7B, WSB1, WTIP, XCL2, XKR6, XKR8, XPO7, XRCC5, XYLT1, YBEY, YWHAE, YWHAZ, ZBBX, ZBTB32, ZBTB35, ZBTB38, ZC3H14, ZCCHC2, ZCCHC9, ZDHHC14, ZFAND6, ZFP90, ZFPM2, ZMIZ1, ZMYND10, ZNF143, ZNF20, ZNF267, ZNF276, ZNF292, ZNF326, ZNF333, ZNF343, ZNF354C, ZNF362, ZNF423, ZNF467, ZNF511, ZNF536, ZNF554, ZNF672, ZNF678, ZNF697, ZNF703, ZNF735, ZNF804A, ZNF862, ZNRF3, ZP3, ZPBP2, ZSCAN20, ZSWIM6, ZXDC
